Gene lists read by software from the paper's tables and supplementary files (Rummagene). Names were converted to human gene symbols, whatever the organism studied; row order is not kept.

Genes (5): IL17RA, B2M, PIK3CD, TNFRSF13C, SLC37A4
Column: 10875_2021_1172_MOESM1_ESM.docx-1-Gene
Caption: NK cell counts; and normal T cell proliferation in response to mitogens (supplementary Table **S1**)  (DOCX 18 kb)

Paper: PMC8609169
